Paper: PMC11233932
Source: Rummagene, which extracts columns of genes from supplementary tables. Genes are given as human symbols even where the study used another organism, and not in the table's order.

Column: MCO2-5-e650-s001.xlsx-ChEA_analysis_data-TF
Genes (1609): ADNP, ADNP2, AEBP1, AEBP2, AHCTF1, AHDC1, AHR, AHRR, AIRE, AKAP8, AKAP8L, AKNA, ALX1, ALX3, ALX4, ANHX, ANKZF1, AR, ARGFX, ARHGAP35, ARID2, ARID3A, ARID3B, ARID3C, ARID5A, ARID5B, ARNT, ARNT2, ARX, ASCL1, ASCL2, ASCL3, ASCL4, ASCL5, ASH1L, ATF1, ATF2, ATF3, ATF4, ATF5, ATF6, ATF6B, ATF7, ATMIN, ATOH1, ATOH7, ATOH8, BACH1, BACH2, BARHL1, BARHL2, BARX1, BARX2, BATF, BATF2, BATF3, BAZ2A, BAZ2B, BBX, BCL11A, BCL11B, BCL6, BCL6B, BHLHA15, BHLHA9, BHLHE22, BHLHE23, BHLHE40, BHLHE41, BMAL1, BMAL2, BNC1, BNC2, BPTF, BRF2, BSX, CAMTA1, CAMTA2, CARF, CASZ1, CBLL2, CBX2, CC2D1A, CCDC17, CDC5L, CDX1, CDX2, CDX4, CEBPA, CEBPB, CEBPD, CEBPE, CEBPG, CEBPZ, CENPA, CENPB, CENPS, CENPT, CENPX, CGGBP1, CHAMP1, CHCHD3, CIC, CLOCK, CPEB1, CPXCR1, CREB1, CREB3, CREB3L1, CREB3L2, CREB3L3, CREB3L4, CREB5, CREBL2, CREBZF, CREM, CRX, CSRNP1, CSRNP2, CSRNP3, CTCF, CTCFL, CUX1, CUX2, CXXC1, CXXC4, CXXC5, DACH1, DACH2, DBP, DBX1, DBX2, DDIT3, DEAF1, DLX1, DLX2, DLX3, DLX4, DLX5, DLX6, DMBX1, DMRT1, DMRT2, DMRT3, DMRTA1, DMRTA2, DMRTB1, DMRTC2, DMTF1, DNMT1, DNTTIP1, DOT1L, DPF1, DPF3, DPRX, DR1, DRAP1, DRGX, DUX4, DUXA, DZIP1, E2F1, E2F2, E2F3, E2F4, E2F5, E2F6, E2F7, E2F8, E4F1, EBF1, EBF2, EBF3, EBF4, EEA1, EGR1, EGR2, EGR3, EGR4, EHF, ELF1, ELF2, ELF3, ELF4, ELF5, ELK1, ELK3, ELK4, EMX1, EMX2, EN1, EN2, EOMES, EPAS1, ERF, ERG, ESR1, ESR2, ESRRA, ESRRB, ESRRG, ESX1, ETS1, ETS2, ETV1, ETV2, ETV3, ETV3L, ETV4, ETV5, ETV6, ETV7, EVX1, EVX2, FAM170A, FBXL19, FERD3L, FEV, FEZF1, FEZF2, FIGLA, FIZ1, FLI1, FLYWCH1, FOS, FOSB, FOSL1, FOSL2, FOXA1, FOXA2, FOXA3, FOXB1, FOXB2, FOXC1, FOXC2, FOXD1, FOXD2, FOXD3, FOXD4, FOXD4L1, FOXD4L3, FOXD4L4, FOXD4L5, FOXD4L6, FOXE1, FOXE3, FOXF1, FOXF2, FOXG1, FOXH1, FOXI1, FOXI2, FOXI3, FOXJ1, FOXJ2, FOXJ3, FOXK1, FOXK2, FOXL1, FOXL2, FOXM1, FOXN1, FOXN2, FOXN3, FOXN4, FOXO1, FOXO3, FOXO4, FOXO6, FOXP1, FOXP2, FOXP3, FOXP4, FOXQ1, FOXR1, FOXR2, FOXS1, GABPA, GATA1, GATA2, GATA3, GATA4, GATA5, GATA6, GATAD2A, GATAD2B, GBX1, GBX2, GCM1, GCM2, GFI1, GFI1B, GLI1, GLI2, GLI3, GLI4, GLIS1, GLIS2, GLIS3, GLMP, GLYR1, GMEB1, GMEB2, GPBP1, GPBP1L1, GRHL1, GRHL2, GRHL3, GSC, GSC2, GSX1, GSX2, GTF2B, GTF2I, GTF2IRD1, GTF2IRD2, GTF2IRD2B, GTF3A, GZF1, HAND1, HAND2, HBP1, HDX, HELT, HES1, HES2, HES3, HES4, HES5, HES6, HES7, HESX1, HEY1, HEY2, HEYL, HHEX, HIC1, HIC2, HIF1A, HIF3A, HINFP, HIVEP1, HIVEP2, HIVEP3, HLF, HLX, HMBOX1, HMG20A, HMG20B, HMGA1, HMGA2, HMGN3, HMX1, HMX2, HMX3, HNF1A, HNF1B, HNF4A, HNF4G, HOMEZ, HOXA1, HOXA10, HOXA11, HOXA13, HOXA2, HOXA3, HOXA4, HOXA5, HOXA6, HOXA7, HOXA9, HOXB1, HOXB13, HOXB2, HOXB3, HOXB4, HOXB5, HOXB6, HOXB7, HOXB8, HOXB9, HOXC10, HOXC11, HOXC12, HOXC13, HOXC4, HOXC5, HOXC6, HOXC8, HOXC9, HOXD1, HOXD10, HOXD11, HOXD12, HOXD13, HOXD3, HOXD4, HOXD8, HOXD9, HSF1, HSF2, HSF4, HSF5, HSFX1, HSFX2, HSFY1, HSFY2, IKZF1, IKZF2, IKZF3, IKZF4, IKZF5, INSM1, INSM2, IRF1, IRF2, IRF3, IRF4, IRF5, IRF6, IRF7, IRF8, IRF9, IRX1, IRX2, IRX3, IRX4, IRX5, IRX6, ISL1, ISL2, ISX, JAZF1, JDP2, JRK, JRKL, JUN, JUNB, JUND, KAT7, KCMF1, KCNIP3, KDM2A, KDM2B, KDM5B, KIN, KLF1, KLF10, KLF11, KLF12, KLF13, KLF14, KLF15, KLF16, KLF17, KLF2, KLF3, KLF4, KLF5, KLF6, KLF7, KLF8, KLF9, KMT2A, KMT2B, L3MBTL1, L3MBTL3, L3MBTL4, LBX1, LBX2, LCOR, LCORL, LEF1, LEUTX, LHX1, LHX2, LHX3, LHX4, LHX5, LHX6, LHX8, LHX9, LIN28A, LIN28B, LIN54, LMX1A, LMX1B, LTF, LYL1, MAF, MAFA, MAFB, MAFF, MAFG, MAFK, MAX, MAZ, MBD1, MBD2, MBD3, MBD4, MBD6, MBNL2, MECOM, MECP2, MEF2A, MEF2B, MEF2C, MEF2D, MEIS1, MEIS2, MEIS3, MEOX1, MEOX2, MESP1, MESP2, MGA, MITF, MIXL1, MKX, MLX, MLXIP, MLXIPL, MNT, MNX1, MSANTD1, MSANTD3, MSANTD4, MSC, MSGN1, MSX1, MSX2, MTERF1, MTERF2, MTERF3, MTERF4, MTF1, MTF2, MXD1, MXD3, MXD4, MXI1, MYB, MYBL1, MYBL2, MYC, MYCL, MYCN, MYF5, MYF6, MYNN, MYOD1, MYOG, MYPOP, MYRF, MYRFL, MYSM1, MYT1, MYT1L, MZF1, NACC2, NAIF1, NANOG, NANOGNB, NANOGP8, NCOA1, NCOA2, NCOA3, NEUROD1, NEUROD2, NEUROD4, NEUROD6, NEUROG1, NEUROG2, NEUROG3, NFAT5, NFATC1, NFATC2, NFATC3, NFATC4, NFE2, NFE2L1, NFE2L2, NFE2L3, NFIA, NFIB, NFIC, NFIL3, NFIX, NFKB1, NFKB2, NFX1, NFXL1, NFYA, NFYB, NFYC, NHLH1, NHLH2, NKRF, NME2, NOBOX, NOTO, NPAS1, NPAS2, NPAS3, NPAS4, NR0B1, NR1D1, NR1D2, NR1H2, NR1H3, NR1H4, NR1I2, NR1I3, NR2C1, NR2C2, NR2E1, NR2E3, NR2F1, NR2F2, NR2F6, NR3C1, NR3C2, NR4A1, NR4A2, NR4A3, NR5A1, NR5A2, NR6A1, NRF1, NRL, OLIG1, OLIG2, OLIG3, ONECUT1, ONECUT2, ONECUT3, OSR1, OSR2, OTP, OTX1, OTX2, OVOL1, OVOL2, OVOL3, PA2G4, PATZ1, PAX1, PAX2, PAX3, PAX4, PAX5, PAX6, PAX7, PAX8, PAX9, PBX1, PBX2, PBX3, PBX4, PCGF2, PCGF6, PDX1, PEG3, PGR, PHF1, PHF20, PHF21A, PHOX2A, PHOX2B, PIN1, PITX1, PITX2, PITX3, PKNOX1, PKNOX2, PLAG1, PLAGL1, PLAGL2, PLSCR1, POGK, POU1F1, POU2AF1, POU2F1, POU2F2, POU2F3, POU3F1, POU3F2, POU3F3, POU3F4, POU4F1, POU4F2, POU4F3, POU5F1, POU5F1B, POU5F2, POU6F1, POU6F2, PPARA, PPARD, PPARG, PRDM1, PRDM10, PRDM12, PRDM13, PRDM14, PRDM15, PRDM16, PRDM2, PRDM4, PRDM5, PRDM6, PRDM8, PRDM9, PREB, PRMT3, PROP1, PROX1, PROX2, PRR12, PRRX1, PRRX2, PTF1A, PURA, PURB, PURG, RAG1, RARA, RARB, RARG, RAX, RAX2, RBAK, RBCK1, RBPJ, RBPJL, RBSN, REL, RELA, RELB, REPIN1, REST, REXO4, RFX1, RFX2, RFX3, RFX4, RFX5, RFX6, RFX7, RFX8, RHOXF1, RHOXF2, RHOXF2B, RLF, RORA, RORB, RORC, RREB1, RUNX1, RUNX2, RUNX3, RXRA, RXRB, RXRG, SAFB, SAFB2, SALL1, SALL2, SALL3, SALL4, SATB1, SATB2, SCAND3, SCMH1, SCML4, SCRT1, SCRT2, SCX, SEBOX, SETBP1, SETDB1, SETDB2, SGSM2, SHOX, SHOX2, SIM1, SIM2, SIX1, SIX2, SIX3, SIX4, SIX5, SIX6, SKI, SKIL, SKOR1, SKOR2, SLC2A4RG, SMAD1, SMAD3, SMAD4, SMAD5, SMAD9, SMYD3, SNAI1, SNAI2, SNAI3, SNAPC2, SNAPC4, SNAPC5, SOHLH1, SOHLH2, SON, SOX1, SOX10, SOX11, SOX12, SOX13, SOX14, SOX15, SOX17, SOX18, SOX2, SOX21, SOX3, SOX30, SOX4, SOX5, SOX6, SOX7, SOX8, SOX9, SP1, SP100, SP110, SP140, SP140L, SP2, SP3, SP4, SP5, SP6, SP7, SP8, SP9, SPDEF, SPEN, SPI1, SPIB, SPIC, SPZ1, SRCAP, SREBF1, SREBF2, SRF, SRY, ST18, STAT1, STAT2, STAT3, STAT4, STAT5A, STAT5B, STAT6, TAL1, TAL2, TBP, TBPL1, TBPL2, TBR1, TBX1, TBX10, TBX15, TBX18, TBX19, TBX2, TBX20, TBX21, TBX22, TBX3, TBX4, TBX5, TBX6, TBXT, TCF12, TCF15, TCF20, TCF21, TCF23, TCF24, TCF3, TCF4, TCF7, TCF7L1, TCF7L2, TCFL5, TEAD1, TEAD2, TEAD3, TEAD4, TEF, TERB1, TERF1, TERF2, TET1, TET2, TET3, TFAP2A, TFAP2B, TFAP2C, TFAP2D, TFAP2E, TFAP4, TFCP2, TFCP2L1, TFDP1, TFDP2, TFDP3, TFE3, TFEB, TFEC, TGIF1, TGIF2, TGIF2LX, TGIF2LY, THAP1, THAP10, THAP11, THAP12, THAP2, THAP3, THAP4, THAP5, THAP6, THAP7, THAP8, THAP9, THRA, THRB, THYN1, TIGD1, TIGD2, TIGD3, TIGD4, TIGD5, TIGD6, TIGD7, TLX1, TLX2, TLX3, TMF1, TOPORS, TP53, TP63, TP73, TPRX1, TRAFD1, TRERF1, TRPS1, TSC22D1, TSHZ1, TSHZ2, TSHZ3, TTF1, TWIST1, TWIST2, UBP1, UNCX, USF1, USF2, USF3, VAX1, VAX2, VDR, VENTX, VEZF1, VSX1, VSX2, WIZ, WT1, XBP1, XPA, YBX1, YBX2, YBX3, YY1, YY2, ZBED1, ZBED11, ZBED2, ZBED3, ZBED4, ZBED5, ZBED6, ZBTB1, ZBTB10, ZBTB11, ZBTB12, ZBTB14, ZBTB16, ZBTB17, ZBTB18, ZBTB2, ZBTB20, ZBTB21, ZBTB22, ZBTB24, ZBTB25, ZBTB26, ZBTB3, ZBTB32, ZBTB33, ZBTB34, ZBTB35, ZBTB37, ZBTB38, ZBTB39, ZBTB4, ZBTB40, ZBTB41, ZBTB42, ZBTB43, ZBTB44, ZBTB45, ZBTB46, ZBTB47, ZBTB48, ZBTB49, ZBTB5, ZBTB6, ZBTB7A, ZBTB7B, ZBTB7C, ZBTB8A, ZBTB8B, ZBTB9, ZC3H8, ZEB1, ZEB2, ZFAT, ZFHX2, ZFHX3, ZFHX4, ZFP1, ZFP14, ZFP2, ZFP28, ZFP3, ZFP30, ZFP37, ZFP41, ZFP42, ZFP57, ZFP62, ZFP64, ZFP69, ZFP69B, ZFP82, ZFP90, ZFP91, ZFP92, ZFPM1, ZFPM2, ZFX, ZFY, ZGLP1, ZGPAT, ZHX1, ZHX2, ZHX3, ZIC1, ZIC2, ZIC3, ZIC4, ZIC5, ZIK1, ZIM2, ZIM3, ZKSCAN1, ZKSCAN2, ZKSCAN3, ZKSCAN4, ZKSCAN5, ZKSCAN7, ZKSCAN8, ZMAT1, ZMAT4, ZNF10, ZNF100, ZNF101, ZNF107, ZNF112, ZNF114, ZNF117, ZNF12, ZNF121, ZNF124, ZNF132, ZNF133, ZNF134, ZNF135, ZNF136, ZNF138, ZNF14, ZNF140, ZNF141, ZNF142, ZNF143, ZNF146, ZNF148, ZNF154, ZNF155, ZNF157, ZNF16, ZNF160, ZNF165, ZNF169, ZNF17, ZNF174, ZNF175, ZNF177, ZNF18, ZNF180, ZNF181, ZNF182, ZNF184, ZNF189, ZNF19, ZNF195, ZNF197, ZNF2, ZNF20, ZNF200, ZNF202, ZNF205, ZNF207, ZNF208, ZNF211, ZNF212, ZNF213, ZNF214, ZNF215, ZNF217, ZNF219, ZNF22, ZNF221, ZNF222, ZNF223, ZNF224, ZNF225, ZNF226, ZNF227, ZNF229, ZNF23, ZNF230, ZNF232, ZNF233, ZNF234, ZNF235, ZNF236, ZNF239, ZNF24, ZNF248, ZNF25, ZNF250, ZNF251, ZNF253, ZNF254, ZNF256, ZNF257, ZNF26, ZNF260, ZNF263, ZNF264, ZNF266, ZNF267, ZNF268, ZNF273, ZNF274, ZNF275, ZNF276, ZNF277, ZNF28, ZNF280A, ZNF280B, ZNF280C, ZNF280D, ZNF281, ZNF282, ZNF283, ZNF284, ZNF285, ZNF286A, ZNF287, ZNF292, ZNF296, ZNF3, ZNF30, ZNF300, ZNF302, ZNF304, ZNF311, ZNF316, ZNF317, ZNF318, ZNF319, ZNF32, ZNF320, ZNF322, ZNF324, ZNF324B, ZNF326, ZNF329, ZNF331, ZNF333, ZNF334, ZNF335, ZNF337, ZNF33A, ZNF33B, ZNF34, ZNF341, ZNF343, ZNF345, ZNF346, ZNF347, ZNF35, ZNF350, ZNF354A, ZNF354B, ZNF354C, ZNF358, ZNF362, ZNF365, ZNF366, ZNF367, ZNF37A, ZNF382, ZNF383, ZNF384, ZNF385A, ZNF385B, ZNF385C, ZNF385D, ZNF391, ZNF394, ZNF395, ZNF396, ZNF397, ZNF398, ZNF404, ZNF407, ZNF408, ZNF41, ZNF410, ZNF414, ZNF415, ZNF416, ZNF417, ZNF418, ZNF419, ZNF420, ZNF423, ZNF425, ZNF426, ZNF428, ZNF429, ZNF43, ZNF430, ZNF431, ZNF432, ZNF433, ZNF436, ZNF438, ZNF439, ZNF44, ZNF440, ZNF441, ZNF442, ZNF443, ZNF444, ZNF445, ZNF446, ZNF449, ZNF45, ZNF451, ZNF454, ZNF460, ZNF461, ZNF462, ZNF467, ZNF468, ZNF469, ZNF470, ZNF471, ZNF473, ZNF474, ZNF479, ZNF48, ZNF480, ZNF483, ZNF484, ZNF485, ZNF486, ZNF487, ZNF488, ZNF490, ZNF491, ZNF492, ZNF493, ZNF496, ZNF497, ZNF500, ZNF501, ZNF502, ZNF503, ZNF506, ZNF507, ZNF510, ZNF511, ZNF512, ZNF512B, ZNF513, ZNF514, ZNF516, ZNF517, ZNF518A, ZNF518B, ZNF519, ZNF521, ZNF524, ZNF525, ZNF526, ZNF527, ZNF528, ZNF529, ZNF530, ZNF532, ZNF534, ZNF536, ZNF540, ZNF541, ZNF543, ZNF544, ZNF546, ZNF547, ZNF548, ZNF549, ZNF550, ZNF551, ZNF552, ZNF554, ZNF555, ZNF556, ZNF557, ZNF558, ZNF559, ZNF560, ZNF561, ZNF562, ZNF563, ZNF564, ZNF565, ZNF566, ZNF567, ZNF568, ZNF569, ZNF57, ZNF570, ZNF571, ZNF572, ZNF573, ZNF574, ZNF575, ZNF576, ZNF577, ZNF578, ZNF579, ZNF580, ZNF581, ZNF582, ZNF583, ZNF584, ZNF585A, ZNF585B, ZNF586, ZNF587, ZNF587B, ZNF589, ZNF592, ZNF594, ZNF595, ZNF596, ZNF597, ZNF598, ZNF599, ZNF600, ZNF605, ZNF606, ZNF607, ZNF608, ZNF609, ZNF610, ZNF611, ZNF613, ZNF614, ZNF615, ZNF616, ZNF618, ZNF619, ZNF620, ZNF621, ZNF623, ZNF624, ZNF625, ZNF626, ZNF627, ZNF628, ZNF629, ZNF630, ZNF639, ZNF641, ZNF644, ZNF646, ZNF648, ZNF649, ZNF652, ZNF653, ZNF654, ZNF655, ZNF658, ZNF66, ZNF660, ZNF662, ZNF664, ZNF665, ZNF667, ZNF668, ZNF669, ZNF670, ZNF671, ZNF672, ZNF674, ZNF675, ZNF676, ZNF677, ZNF678, ZNF679, ZNF680, ZNF681, ZNF682, ZNF683, ZNF684, ZNF687, ZNF688, ZNF689, ZNF69, ZNF691, ZNF692, ZNF695, ZNF696, ZNF697, ZNF699, ZNF7, ZNF70, ZNF700, ZNF701, ZNF703, ZNF704, ZNF705A, ZNF705B, ZNF705D, ZNF705G, ZNF706, ZNF707, ZNF708, ZNF709, ZNF71, ZNF710, ZNF711, ZNF713, ZNF714, ZNF716, ZNF717, ZNF718, ZNF721, ZNF724, ZNF726, ZNF727, ZNF728, ZNF729, ZNF730, ZNF732, ZNF735, ZNF736, ZNF737, ZNF74, ZNF740, ZNF746, ZNF747, ZNF749, ZNF750, ZNF75A, ZNF75D, ZNF76, ZNF761, ZNF763, ZNF764, ZNF765, ZNF766, ZNF768, ZNF77, ZNF770, ZNF771, ZNF772, ZNF773, ZNF774, ZNF775, ZNF776, ZNF777, ZNF778, ZNF780A, ZNF780B, ZNF782, ZNF783, ZNF784, ZNF785, ZNF786, ZNF787, ZNF789, ZNF79, ZNF790, ZNF791, ZNF792, ZNF793, ZNF799, ZNF8, ZNF80, ZNF800, ZNF804A, ZNF804B, ZNF805, ZNF808, ZNF81, ZNF813, ZNF814, ZNF816, ZNF821, ZNF823, ZNF827, ZNF829, ZNF83, ZNF830, ZNF831, ZNF835, ZNF836, ZNF837, ZNF84, ZNF841, ZNF843, ZNF844, ZNF845, ZNF846, ZNF85, ZNF850, ZNF852, ZNF853, ZNF860, ZNF865, ZNF875, ZNF878, ZNF879, ZNF880, ZNF883, ZNF888, ZNF891, ZNF90, ZNF91, ZNF92, ZNF93, ZNF98, ZNF99, ZSCAN1, ZSCAN10, ZSCAN12, ZSCAN16, ZSCAN18, ZSCAN2, ZSCAN20, ZSCAN21, ZSCAN22, ZSCAN23, ZSCAN25, ZSCAN26, ZSCAN29, ZSCAN30, ZSCAN31, ZSCAN32, ZSCAN4, ZSCAN5A, ZSCAN5B, ZSCAN5C, ZSCAN9, ZUP1, ZXDA, ZXDB, ZXDC, ZZZ3
